Paper: PMC10189495 (part 1 of 11)
Source: Rummagene, which extracts columns of genes from supplementary tables. Genes are given as human symbols even where the study used another organism, and not in the table's order.

Column: mmc2.xlsx-Long-range_interactions-Unnamed_1
Caption: of our interactome experiments we designed and executed a three-step procedure (Figure 1A and **Table S1**)  Table S1. Details of index gene selection procedure, related to Figure 1
Genes (37): ATP2A2 BCL11B C11orf87 CACNA1C CACNB2 CNTN4 CSMD1 CUL3 DPYD EPC2 FUT9 GALNT10 GPM6A GRAMD1B GRIN2A HCN1 IGSF9B IMMP2L MAD1L1 MAN2A1 MMP16 NT5C2 PRKD1 RGS6 RIMS1 SATB2 SDCCAG8 SLC39A8 SNX19 SPATA31D1 TBC1D5 TCF4 TMTC1 TRANK1 TSNARE1 ZNF536 ZNF804A

Column: mmc10.xlsx-CACNA1C_wk3_1-Gene
Caption: S2 and S7, Data S5 and S6, and Tables S4, S5, S6, S7, S8, **S9**  Table S9. Interactor and non-interactor genes in the 19 individual IP and the 9 combined datasets, related to Figure 2
Genes (1033): AARS1 ACAT1 ACAT2 ACIN1 ACLY ACO2 ACOT7 ACTA1 ACTB ACTG1 ACTN1 ACTN4 ACTR1A ACTR2 ACTR3 ACVR1B ACVR2A ADD1 ADD2 ADGRL2 ADGRL3 ADH5 AFAP1 AGAP1 AHCY AK1 AKAP12 AKAP8L AKAP9 AKR1B1 ALB ALDH18A1 ALDH7A1 ALDOA ALYREF ANK2 ANXA2 AP2A1 AP2A2 AP2B1 AP2M1 AP3D1 APLP2 APP APRT ARCN1 ARF1 ARF4 ARF5 ARGLU1 ARHGDIA ARL1 ARL6IP4 ARL8B ARPC1A ARPC3 ARPC4 ASNS ATAT1 ATIC ATP1A1 ATP1A3 ATP1B1 ATP2A2 ATP2B1 ATP2B4 ATP2C1 ATP5F1A ATP5F1B ATP5F1C ATP5F1D ATP5ME ATP5MF ATP5PB ATP5PD ATP5PO ATP6V0A1 ATP6V0D1 ATP6V1A ATP6V1B2 ATP6V1E1 ATP6V1H ATRX AURKAIP1 BACC1 BANF1 BAZ1B BCAT1 BRD9 BTF3L4 BZW1 C11orf98 C19orf53 C1QBP C1orf35 CACNA2D1 CACNB1 CACNB3 CALM1 CALML5 CALR CALU CAMK2B CAMK2D CAMK2G CAMKV CAMSAP3 CAND1 CANX CAP1 CAPZA1 CAPZA2 CAPZB CASP14 CAT CBX3 CBX5 CCAR2 CCDC124 CCN1 CCT2 CCT3 CCT4 CCT5 CCT6A CCT7 CCT8 CDC42 CDC5L CDH2 CDK5RAP2 CENPV CEP128 CEP131 CEP135 CEP170 CEP250 CEP350 CEP43 CEP57 CEP68 CETN2 CFAP410 CFL1 CFL2 CHAMP1 CHD4 CIRBP CKAP4 CKAP5 CKB CLASP1 CLASP2 CLIC1 CLTA CLTC CMAS CMSS1 CNN3 CNTN1 CNTNAP1 CNTROB COPA COPB1 COPG1 COPG2 CORO1C CORO2B COTL1 COX4I1 COX5A CPEB4 CPSF6 CRABP1 CRABP2 CRBN CRIP2 CRMP1 CROCC CS CSNK1D CSNK1E CSNK1G1 CSNK1G2 CSNK2A1 CTNNA1 CTNNA2 CTNNB1 CTNND1 CTNND2 CTSD CXXC5 DAAM1 DARS1 DBN1 DBT DCLK1 DCTN2 DCX DDAH2 DDB1 DDOST DDX1 DDX17 DDX18 DDX21 DDX39B DDX3X DDX41 DDX5 DDX52 DDX56 DES DGKI DHRS7 DHX15 DHX9 DLAT DLG5 DLST DNAJA1 DNAJA2 DNM1L DNM3 DPY30 DPYSL2 DPYSL3 DPYSL4 DPYSL5 DSC1 DSG1 DSP DST DSTN DYNC1H1 DYNLL1 DYNLL2 DYNLRB1 DYNLT1 ECHS1 EDIL3 EEF1A1 EEF1A2 EEF1B2 EEF1D EEF1G EEF2 EEIG2 EFTUD2 EHD1 EIF2S1 EIF2S2 EIF2S3 EIF3D EIF4A1 EIF4A2 EIF4A3 EIF5 EIF5A ELAVL1 ELAVL2 ELAVL3 ELAVL4 ELOB ELOC ENAH ENO1 ENO2 EPB41 EPB41L1 EPB41L3 EPB41L4B EPB41L5 EPHA3 EPHA5 EPRS1 ERC1 ERC2 ERCC6 ERH ERI1 ESD ETFA FABP5 FADS2 FAM76B FARP1 FASN FAU FBL FBN2 FCF1 FDPS FGF13 FGFBP3 FKBP4 FLG2 FLNA FLNC FLOT1 FLOT2 FMNL2 FMR1 FRG1 FRMD4A FSCN1 FTSJ3 FUS FXR2 FYN G3BP2 GAB2 GANAB GAP43 GAPDH GDAP1 GDI1 GDI2 GLO1 GLUD2 GLYR1 GNAI1 GNAI2 GNAI3 GNAO1 GNAQ GNAS GNB1 GNB2 GNG2 GNL2 GNL3 GOLGA3 GPATCH1 GPC2 GPI GRB2 GRIP1 GRN GSTP1 GTF2B GTF2I GTPBP1 GTPBP4 H1-0 H1-10 H1-2 H1-3 H1-4 H1-5 H2AC7 H2AX H2AZ1 H2BC15 H2BC3 H3-3A H3-7 H3C1 H3C15 H4C1 HACD3 HADHA HADHB HBB HECA HK1 HLA-A HLA-C HMGA1 HMGCS1 HNRNPA0 HNRNPA1 HNRNPA2B1 HNRNPA3 HNRNPAB HNRNPC HNRNPD HNRNPDL HNRNPF HNRNPH1 HNRNPH2 HNRNPH3 HNRNPK HNRNPL HNRNPM HNRNPR HNRNPU HNRNPUL2 HP1BP3 HPX HSBP1 HSD17B10 HSD17B12 HSD17B4 HSDL1 HSP90AA1 HSP90AB1 HSP90B1 HSPA12A HSPA4 HSPA5 HSPA8 HSPA9 HSPB1 HSPD1 HSPE1 HSPH1 HUWE1 HYOU1 ICA1 ICA1L IDH1 IDH2 IFI16 IGF2BP1 IGF2BP2 IGF2BP3 IGFBP5 ILF2 ILF3 IMMT IMPDH2 INA INPP5F INS INTS2 IPO5 IQSEC1 ISLR2 ITM2C JAK1 JUP KHDRBS1 KHDRBS3 KHSRP KIAA1549 KIDINS220 KIF2A KIF5C KLC2 KLF12 KPNA2 KPNB1 KPRP KRAS KRT1 KRT10 KRT14 KRT16 KRT17 KRT18 KRT19 KRT2 KRT20 KRT222 KRT5 KRT6A KRT78 KRT8 KRT9 KSR2 KTN1 L1CAM LARP1 LASP1 LDHA LDHB LIN28A LIN7A LLGL1 LLPH LMNB1 LMNB2 LONP1 LRRC47 LRRC59 LSM14B LUC7L LUC7L2 LUC7L3 LYAR MACF1 MACIR MACROH2A1 MACROH2A2 MAGEH1 MAP1B MAP1LC3A MAP1LC3B MAP2 MAP2K2 MAP4 MAP4K4 MAP6 MAP7 MAP7D1 MAP9 MAPRE1 MAPRE2 MAPT MARCKSL1 MARK1 MARK2 MARK3 MATN2 MATR3 MAZ MCF2L2 MDH2 MDK MECP2 MEF2C MFF MGST3 MIB1 MICU1 MINAR1 MMS19 MPG MRPL14 MRPL15 MRPL16 MRPL22 MRPL33 MRPL34 MRPS12 MRPS15 MSI1 MSI2 MT-CO2 MTCH2 MTCL3 MTFR1L MTPN MTX2 MVP MYEF2 MYH10 MYH9 MYL12A MYL6 MYO18A MYO1B MYO5A NACA NAP1L1 NARS1 NASP NAT10 NAV1 NCAM1 NDUFS7 NECAB2 NEFH NEFL NEFM NES NIFK NIPSNAP1 NKAP NKTR NME1-NME2 NMT1 NNT NOL12 NONO NOP16 NOP56 NOP58 NOVA2 NPM1 NRP1 NSDHL NSF NSG2 NSUN4 NSUN5 NTRK2 NUCKS1 NUCLEOLIN NUDT21 NUMA1 NUMB NUMBL OAT ODF2 OGA OLA1 ONECUT3 OPA1 OSBPL6 OSBPL8 P4HB PA2G4 PABPC1 PABPC4 PAFAH1B3 PAICS PAK3 PAK5 PALM PAPSS1 PARK7 PARP1 PCBP1 PCBP2 PCDHA4 PCDHA6 PCDHB15 PCDHB2 PCDHGB4 PCDHGB5 PCDHGB6 PCLO PCM1 PCMT1 PCNA PCNT PDCD6IP PDE4B PDE4DIP PDHB PDIA3 PDIA6 PEBP1 PELP1 PFDN5 PFKM PFN1 PFN2 PGAM1 PGAM5 PGD PGK1 PGM2L1 PGRMC1 PHB1 PHB2 PHF6 PHGDH PICK1 PIP4K2A PKM PLCB4 PLCD3 PLCXD2 PLD3 PLEC PLEKHA5 PLEKHO1 PLPPR3 PLXNA1 PLXNA4 PPFIA2 PPIA PPIG PPIP5K2 PPP1CA PPP1CB PPP1CC PPP2CA PPP2R1A PRDX1 PRDX2 PRDX3 PRDX5 PRICKLE2 PRKACA PRKACB PRKAR2A PRKAR2B PRKCE PRKCI PRKDC PRKRA PRMT1 PRP4K PRPF19 PRPF40A PRPF8 PRPH PRSS23 PSIP1 PSMC1 PSMC2 PSMC3 PSMC4 PSMC5 PSMC6 PSMD12 PSMD14 PSMD2 PSMD3 PSPC1 PTBP2 PTGES3 PTN PTPN1 PTPN13 PTPRF PTPRS PUF60 PXDN PYGB RAB10 RAB11B RAB14 RAB18 RAB1A RAB1B RAB21 RAB2A RAB2B RAB35 RAB3A RAB5A RAB5B RAB5C RAB6A RAB6B RAB7A RABL6 RAC1 RACK1 RALA RALY RAN RAP1B RAP1GDS1 RARS1 RBBP4 RBBP6 RBFA RBM14 RBM23 RBM25 RBM27 RBM28 RBM39 RBMX RBP1 RCN1 RCN2 RDX RHOA RHOB RHOC RIOK1 RNPS1 ROBO1 ROBO2 RP9 RPL10 RPL10A RPL11 RPL12 RPL13 RPL13A RPL14 RPL15 RPL17 RPL18 RPL18A RPL19 RPL21 RPL22 RPL23 RPL23A RPL24 RPL26 RPL27 RPL27A RPL28 RPL29 RPL3 RPL30 RPL31 RPL32 RPL34 RPL35 RPL35A RPL36 RPL36A RPL36AL RPL37A RPL38 RPL39 RPL4 RPL5 RPL6 RPL7 RPL7A RPL8 RPL9 RPLP0 RPLP1 RPLP2 RPN1 RPN2 RPS10 RPS11 RPS12 RPS13 RPS14 RPS15 RPS15A RPS16 RPS17 RPS18 RPS19 RPS2 RPS20 RPS23 RPS24 RPS25 RPS26 RPS27 RPS27A RPS28 RPS29 RPS3 RPS3A RPS4X RPS4Y1 RPS5 RPS6 RPS7 RPS8 RPS9 RPSA RRP12 RRS1 RSBN1 RSBN1L RSPO2 RTCB RTN4 RUFY3 RUVBL1 RUVBL2 S100A11 SAMHD1 SART1 SBSN SCAF1 SCAF4 SCCPDH SCN9A SCRN1 SCUBE1 SCUBE3 SDCBP SEC13 SEC16A SELENOH SEPTIN3 SEPTIN7 SERPINH1 SFPQ SFRP1 SFSWAP SFXN1 SFXN3 SGPL1 SIPA1L2 SLC25A1 SLC25A11 SLC25A12 SLC25A13 SLC25A22 SLC25A3 SLC25A4 SLC25A5 SLC25A6 SLC2A14 SLC4A8 SLIT2 SLK SLX9 SMARCA4 SMARCA5 SMNDC1 SNAP25 SNAP91 SNCG SNRNP200 SNRPD2 SNRPD3 SNRPE SON SORBS1 SORBS2 SPOCK1 SPOCK3 SPON1 SPTAN1 SPTBN1 SPTBN2 SPTBN4 SRCIN1 SREK1 SRP14 SRP9 SRRM1 SRRM2 SRSF1 SRSF11 SRSF2 SRSF3 SRSF5 SRSF6 SRSF7 SRSF9 SSB SSBP1 SSRP1 ST13 STIP1 STMN1 STOML2 STRAP STXBP1 SUB1 SUCLA2 SUGP2 SULF2 SUN2 SUPT16H SYNCRIP SYNM SYT1 SYT11 SYT4 SYT5 TAF2 TAF3 TAF6 TAGLN2 TAGLN3 TAOK1 TAOK2 TBC1D10B TBCB TCOF1 TCP1 TFAM TFB1M TFPI2 TFRC THBS1 THSD7A TMA16 TMED10 TMEFF2 TMEM132A TMOD2 TMSB10 TMSB4X TNIK TOP1 TOP2A TOP2B TPI1 TPM1 TPM3 TPM4 TRA2B TRAP1 TRIM2 TRIM21 TRIM23 TRIM28 TRIM3 TRIM71 TRIO TRMT10C TRMT61B TSR1 TUBA1A TUBA1B TUBA1C TUBB TUBB2A TUBB2B TUBB3 TUBB4A TUBB4B TUBB6 TUFM TXN U2AF1 U2AF2 U2SURP UBA1 UBAP2L UBE2N UCHL1 UNK UPF3B USP5 UTP11 UTP14A VAMP2 VANGL2 VAPA VAT1 VAT1L VCP VDAC1 VDAC2 VDAC3 VGF VIM VPS4A WARS1 WBP11 WDR1 XPR1 XRCC5 XRCC6 YBX1 YWHAB YWHAE YWHAG YWHAH YWHAQ YWHAZ ZC2HC1A ZC3H18 ZCCHC17 ZNF512 ZNF593 ZNF706

Column: mmc10.xlsx-CACNA1C_wk3_2-Gene
Caption: S2 and S7, Data S5 and S6, and Tables S4, S5, S6, S7, S8, **S9**  Table S9. Interactor and non-interactor genes in the 19 individual IP and the 9 combined datasets, related to Figure 2
Genes (1033): AARS1 ABCA1 ACAA1 ACADM ACAT1 ACAT2 ACLY ACO2 ACOT7 ACP1 ACSL4 ACTB ACTC1 ACTG1 ACTN4 ACTR1A ACTR2 ACTR3 ACVR1B ACVR2A ADD1 ADD2 ADGRL2 ADGRL3 ADH5 AFDN AFG3L2 AGAP1 AKAP12 AKAP8L AKAP9 AKR1A1 AKR1B1 AKR1C1 AKR1C2 ALB ALCAM ALDH18A1 ALDH2 ALDH7A1 ALDOA ALK ALYREF ANK2 ANO2 ANP32A ANXA1 ANXA2 ANXA5 AP1M1 AP2A1 AP2A2 AP2B1 AP2M1 AP3B2 AP3D1 APLP1 APLP2 APMAP APP APRT ARF3 ARF4 ARF6 ARGLU1 ARHGDIA ARL6IP1 ARL6IP4 ARL8A ARL8B ARPC1A ARPC2 ARPC3 ARPC4 ATAD3A ATAT1 ATL1 ATP1A1 ATP1A3 ATP1A4 ATP1B1 ATP1B3 ATP2A2 ATP2B1 ATP2B4 ATP2C1 ATP5F1A ATP5F1B ATP5F1C ATP5F1D ATP5ME ATP5MF ATP5MG ATP5PB ATP5PD ATP5PO ATP6V0A1 ATP6V0D1 ATP6V1A ATP6V1B2 ATP6V1E1 ATP6V1F ATP6V1G2 ATP8A1 ATP9A ATXN10 BANF1 BASP1 BBX BCAT1 BCR BTK BTN2A1 BZW1 C19orf53 C1QBP C1orf35 C4A CACNA2D1 CACNB1 CACNB3 CADM1 CADM3 CALM1 CALR CAMK2D CAMK2G CAMKV CAMSAP2 CAMSAP3 CAND1 CANX CAP1 CAPRIN1 CAPZA1 CAPZA2 CAPZB CASK CASP14 CAT CBARP CCT2 CCT3 CCT4 CCT5 CCT6A CCT7 CCT8 CDC42 CDC5L CDH2 CDK5RAP2 CEP128 CEP131 CEP170 CEP250 CEP43 CEP57 CEP68 CFL1 CHTOP CIRBP CKAP4 CKAP5 CKB CKMT1A CLASP1 CLASP2 CLIC1 CLTA CLTB CLTC CMAS CMPK1 CNDP2 CNRIP1 CNTN1 CNTNAP1 COPA COPG1 COPG2 COPS2 COPS6 CORO1A CORO1C CORO7 COTL1 COX5A COX6C CP CPEB4 CRABP1 CRBN CRIP2 CRMP1 CS CSNK1E CSNK2A1 CSTB CTNNA2 CTNNB1 CTNND1 CTNND2 CTSD CTTN CUTA CYB5R3 CYFIP1 CYFIP2 DAAM1 DARS1 DBN1 DCD DCLK1 DCLK2 DCTN1 DCTN2 DCX DCXR DDAH1 DDAH2 DDB1 DDOST DDT DDX1 DDX17 DDX39A DDX3X DDX3Y DDX41 DDX5 DECR1 DHX15 DHX9 DLAT DLD DLST DNAJA1 DNAJA2 DNAJC19 DNM1 DNM1L DNM2 DNM3 DPYSL2 DPYSL3 DPYSL4 DPYSL5 DSC1 DSG1 DSP DST DSTN DYNC1H1 DYNC1I2 DYNC1LI1 DYNC1LI2 DYNLL2 DYNLRB1 DYNLT1 ECH1 ECHS1 EDIL3 EEF1A1 EEF1A2 EEF1B2 EEF1D EEF1G EEF2 EHD1 EHD3 EIF2S1 EIF2S3 EIF3F EIF4A1 EIF4A2 EIF4A3 EIF5A ELAVL2 ELAVL3 ELAVL4 ELOB EMD ENAH ENO1 ENO2 EPB41 EPB41L1 EPB41L3 EPB41L5 EPHA3 EPHA4 EPHA5 EPHA7 EPHB2 EPRS1 ERC2 ERCC6 ERH ERP29 ERP44 ETFA EWSR1 EZR FABP5 FADS2 FAHD1 FAM171A2 FARP1 FARSA FASN FAU FBXW11 FCF1 FDPS FH FKBP3 FKBP4 FLG2 FLOT1 FLOT2 FMNL2 FSCN1 FSD1 FUBP1 FUS FXR1 FYN FYTTD1 GANAB GAP43 GAPDH GAPDHS GDAP1 GDI1 GDI2 GLB1 GLOD4 GLRX GLUD1 GNA11 GNA12 GNAI1 GNAI2 GNAI3 GNAO1 GNAQ GNAS GNB1 GNB2 GNG2 GNL3 GOLGA3 GOT2 GPC2 GPI GPRIN1 GRB2 GRHPR GRN GSTP1 GTF2B GTF2I H1-0 H1-10 H1-3 H1-5 H2AC4 H2AX H2AZ1 H2BC11 H2BC12 H3-3A H3C1 H3C15 H4C1 HACD3 HADHA HADHB HBB HIBCH HINT1 HK1 HLA-A HLA-C HMGCS1 HNRNPA1 HNRNPA2B1 HNRNPA3 HNRNPAB HNRNPC HNRNPD HNRNPDL HNRNPF HNRNPH1 HNRNPH2 HNRNPH3 HNRNPK HNRNPL HNRNPM HNRNPR HNRNPU HP1BP3 HPX HRAS HSBP1 HSD17B10 HSD17B12 HSD17B4 HSP90AA1 HSP90AB1 HSP90B1 HSPA12A HSPA2 HSPA4 HSPA5 HSPA8 HSPA9 HSPD1 HSPE1 HSPH1 HYOU1 IARS1 ICA1 ICA1L IDH1 IDH2 IGF2BP1 IGF2BP2 IGF2BP3 IGLL5 IL1RAP ILF2 ILF3 IMMT IMPDH2 INA IPO5 IQSEC1 ISLR2 ITGB1 ITM2B ITM2C JAK1 JPH1 JPH3 JPT1 JUP KALRN KHDRBS1 KIDINS220 KIF21A KIF2A KIF5A KIF5C KLC2 KPNA5 KPNB1 KPRP KRAS KRT1 KRT10 KRT13 KRT14 KRT16 KRT17 KRT18 KRT19 KRT2 KRT34 KRT4 KRT5 KRT6A KRT6C KRT77 KRT78 KRT8 KRT9 KTN1 L1CAM LACRT LAMP1 LCN1 LDHA LDHB LLPH LMNB1 LRBA LRPPRC LRRC47 LRRC59 LRRN3 LRSAM1 LSS LTF LYPLA2 LZTS1 MACF1 MACROH2A1 MACROH2A2 MAP1A MAP1B MAP1LC3A MAP1LC3B MAP1S MAP2 MAP2K2 MAP4 MAP4K4 MAP6 MAP7 MAP7D1 MAPRE1 MAPRE2 MAPRE3 MAPT MARCKS MARCKSL1 MARK1 MARK3 MATR3 MDH1 MDH2 MDK MEF2C MIB1 MINAR1 MPG MRPL14 MRPL16 MRPL30 MRPL33 MRPS12 MSI2 MT-CO2 MTCH2 MTCL3 MTFR1L MTPN MVP MYCBP2 MYH10 MYH9 MYL12B MYL6 MYO18A MYO5A NACA NAGK NAP1L1 NAPA NAPB NAV1 NCAM1 NDRG4 NDUFS7 NECAB2 NEDD4L NEFH NEFL NEFM NES NEUROG2 NGFR NIPSNAP1 NME1 NME1-NME2 NMT1 NNT NOL12 NONO NOP16 NOP56 NOP58 NPDC1 NPEPPS NPM1 NPTN NRP1 NSF NSG1 NSG2 NTRK2 NUCLEOLIN NUTF2 ODF2 OGA OGDH OLA1 OPA1 OSBPL8 OTUB1 OXCT1 P2RX3 P4HB PA2G4 PABPC1 PABPC4 PAFAH1B1 PAFAH1B2 PAFAH1B3 PAICS PAK2 PAK5 PALM PANX1 PAPSS1 PARK7 PARP1 PCBP1 PCBP2 PCDH18 PCDHA12 PCDHA4 PCDHB15 PCDHB2 PCDHB5 PCDHGB4 PCDHGB5 PCDHGB6 PCDHGB7 PCDHGC4 PCLO PCM1 PCMT1 PCNT PDCD6IP PDE4B PDE4DIP PDHA1 PDHB PDIA3 PDIA6 PDZD11 PEBP1 PFDN5 PFKM PFN1 PFN2 PGAM1 PGAM5 PGD PGK1 PGLS PGM2L1 PGRMC1 PHB1 PHB2 PHGDH PIN1 PIP PIP4P1 PKM PLBD2 PLD3 PLEC PLEKHA5 PLEKHO1 PLPPR3 PLXNA1 PLXNA4 PON1 PPFIA2 PPIA PPIB PPIG PPIP5K1 PPP1CB PPP1R12A PPP1R7 PPP2CA PPP2R1A PRDX1 PRDX2 PRDX3 PRDX5 PRDX6 PREP PRKACA PRKAR2A PRKAR2B PRKDC PRKRA PRMT1 PRP4K PRPF19 PRPF8 PRPH PRSS1 PSAP PSMA2 PSMA7 PSMB6 PSMC1 PSMC2 PSMC3 PSMC4 PSMC5 PSMD12 PSMD13 PSMD14 PSMD2 PSMD3 PSMD6 PSMD7 PSMD8 PTGES3 PTN PTPN1 PTPRF PTPRO PTPRS PYGB RAB10 RAB11B RAB14 RAB18 RAB1A RAB21 RAB2A RAB2B RAB35 RAB39B RAB3A RAB3B RAB3C RAB3D RAB4A RAB5A RAB5B RAB5C RAB6A RAB6B RAB7A RAB8A RABL6 RAC1 RACK1 RALA RALY RAN RANBP1 RAP1GDS1 RARS1 RBBP6 RBFA RBFOX2 RBM14 RBM39 RBMX RBP1 RCN2 REEP5 RET RHOA RHOB RHOC RHOQ ROBO1 ROBO2 RP9 RPL10 RPL10A RPL11 RPL12 RPL13 RPL13A RPL14 RPL15 RPL17 RPL18 RPL18A RPL19 RPL21 RPL22 RPL23 RPL23A RPL24 RPL26 RPL27A RPL28 RPL29 RPL3 RPL30 RPL31 RPL32 RPL35 RPL35A RPL36A RPL37A RPL38 RPL39 RPL4 RPL5 RPL6 RPL7 RPL7A RPL8 RPL9 RPLP0 RPLP1 RPLP2 RPN1 RPN2 RPS10 RPS11 RPS12 RPS13 RPS14 RPS15 RPS15A RPS16 RPS17 RPS18 RPS19 RPS2 RPS20 RPS23 RPS24 RPS25 RPS26 RPS27A RPS27L RPS28 RPS29 RPS3 RPS3A RPS4X RPS4Y1 RPS5 RPS6 RPS7 RPS8 RPS9 RPSA RRAS2 RRP12 RSPO2 RTCB RTN1 RTN3 RTN4 RTRAF RUFY3 RUVBL1 RUVBL2 S100A11 S100A7 S100A8 S100A9 SBSN SCN3A SCN9A SCRN1 SDCBP SEC22B SEMG1 SEPTIN3 SEPTIN5 SEPTIN6 SEPTIN7 SERBP1 SERPINB12 SERPINB8 SERPINE2 SERPINH1 SESTD1 SET SETSIP SF3B2 SFPQ SFRP1 SFXN1 SFXN3 SGPL1 SH3BGRL3 SHMT2 SKP1 SLC25A1 SLC25A11 SLC25A12 SLC25A13 SLC25A3 SLC25A4 SLC25A5 SLC25A6 SLC2A3 SLC3A2 SLC43A2 SLC4A8 SNAP25 SNAP91 SNCA SNCB SNCG SNRNP200 SNRPB SNRPE SNU13 SOD1 SON SPOCK3 SPTAN1 SPTBN1 SPTBN2 SPTBN4 SRCIN1 SRP9 SRRM1 SRRM2 SRSF1 SRSF3 SRSF7 ST13 STIP1 STMN1 STMN2 STOML2 STRAP STX12 STX1A STX1B STX7 STXBP1 SUCLA2 SUCLG1 SYN1 SYNCRIP SYNE2 SYNM SYT1 SYT11 SYT2 SYT4 SYT5 SYT7 TAF2 TAGLN3 TARDBP TBC1D10B TBCA TBCB TCOF1 TCP1 TECR TFAM TFRC TGFBR1 THBS1 THYN1 TKT TMA16 TMED10 TMEFF1 TMEM132A TMOD2 TMSB10 TMSB4X TNFRSF21 TNIK TOMM70 TOP1 TOP2B TPD52L2 TPI1 TPM1 TPM2 TPM3 TPT1 TRIM2 TRIM21 TRIM28 TRIM3 TRIM71 TRMT10C TRMT61B TRPC5 TSR1 TTN TUBA1A TUBA1C TUBA4A TUBB TUBB2A TUBB2B TUBB3 TUBB4A TUBB4B TUFM TXN U2SURP UBA1 UBAP2L UBASH3B UBE2N UBE2V1 UCHL1 UNC5C UNK UQCRC2 UQCRQ USP5 VAMP2 VANGL2 VAT1 VAT1L VBP1 VCP VDAC1 VDAC2 VDAC3 VGF VIM VPS35 WARS1 WBP11 WDR1 WDR47 XKR4 XPNPEP1 XPR1 XRCC5 XRCC6 YBX1 YWHAB YWHAE YWHAG YWHAH YWHAQ YWHAZ ZC2HC1A ZCCHC17 ZNF593

Column: mmc10.xlsx-CACNA1C_wk4_1-Gene
Caption: S2 and S7, Data S5 and S6, and Tables S4, S5, S6, S7, S8, **S9**  Table S9. Interactor and non-interactor genes in the 19 individual IP and the 9 combined datasets, related to Figure 2
Genes (838): AARS1 ABCA1 ACAT1 ACAT2 ACLY ACOT7 ACSL4 ACTA1 ACTB ACTG1 ACTN1 ACTR1A ACTR3 ACVR1B ACVR2A ADD1 ADD2 ADGRL2 ADGRL3 AFG3L2 AGAP1 AHCY AKAP12 AKAP9 AKR1A1 AKR1C1 ALB ALCAM ALDOA ALK ANK2 ANO2 ANXA2 AP2A1 AP2A2 AP2B1 AP2M1 AP3D1 APLP2 APMAP APOA1 APP ARF3 ARF4 ARF6 ARG1 ARGLU1 ARHGDIA ARL6IP5 ARL8A ARL8B ARPC2 ARPC3 ARPC4 ASTN1 ATAD3A ATAT1 ATIC ATL1 ATP1A3 ATP1B1 ATP2A2 ATP2B1 ATP2B3 ATP2B4 ATP2C1 ATP5F1A ATP5F1B ATP5F1C ATP5F1D ATP5MF ATP5MG ATP5PB ATP5PD ATP5PO ATP6V0A1 ATP6V0D1 ATP6V1A ATP6V1B2 ATP6V1E1 ATP6V1F ATP6V1H ATP8A1 ATP9A AZGP1 BANF1 BASP1 BLMH BMPR2 BPIFA1 BPIFB1 C19orf53 C1QBP C1orf35 C4A CACNA2D1 CACNB1 CACNB3 CACNB4 CADM1 CALM1 CALR CAMK2B CAMK2D CAMK2G CAMKV CAND1 CANX CAP1 CAPN5 CAPNS1 CAPZB CASK CASP14 CASP3 CAT CCT2 CCT3 CCT4 CCT5 CCT6A CCT7 CCT8 CD81 CDC42 CDC50A CDSN CEP170 CFL1 CIRBP CKAP4 CKB CKMT1A CLASP1 CLASP2 CLTA CLTB CLTC CNDP2 CNTN1 CNTNAP1 CNTNAP5 CORO1A CORO1C COTL1 CPA4 CRABP1 CRIP2 CRMP1 CS CSTA CTNNA2 CTNNB1 CTNND1 CTNND2 CTSD CYC1 CYCS DAAM1 DBN1 DCD DCLK1 DCTN2 DCX DCXR DDAH1 DDAH2 DDB1 DDX17 DDX3X DDX41 DDX5 DEFA3 DHX9 DLAT DLG5 DLST DNAJA1 DNER DNM1L DNM3 DPYSL2 DPYSL3 DPYSL4 DPYSL5 DSC1 DSC3 DSG1 DSP DSTN DYNC1H1 DYNC1I2 DYNLL1 DYNLL2 DYNLT1 ECEL1 ECHS1 EDIL3 EEF1A1 EEF1A2 EEF1B2 EEF1G EEF2 EHD1 EIF2S1 EIF2S2 EIF2S3 EIF4A1 EIF4A2 ELAVL1 ELAVL2 ELAVL3 ELAVL4 ENAH ENO1 ENO2 EPB41 EPB41L1 EPB41L3 EPB41L5 EPHA3 EPHA5 EPHA7 EPHB1 EPHB2 ERC1 ERH ERLIN2 FABP5 FAM171A2 FARP1 FARSA FARSB FASN FAU FBLL1 FCF1 FGF13 FLG FLG2 FLOT1 FLOT2 FMNL2 FMR1 FSCN1 FXR1 FYN GAP43 GAPDH GAPDHS GDAP1 GDI1 GDI2 GGCT GGH GLRX GLS GNA11 GNAI1 GNAI2 GNAI3 GNAO1 GNAQ GNAS GNB1 GNB2 GNG2 GNL3 GOLGA3 GPC2 GPI GRB2 GRN GSTP1 GTF2B H1-0 H1-10 H1-4 H1-5 H2AC18 H2AC7 H2AZ1 H2BC15 H2BC3 H3-3A H3-7 H3C1 H3C15 H4C1 HACD3 HADHA HADHB HBA1 HBB HINT1 HK1 HLA-A HLA-B HLA-C HNRNPA0 HNRNPA1 HNRNPA2B1 HNRNPA3 HNRNPC HNRNPD HNRNPDL HNRNPF HNRNPH1 HNRNPH2 HNRNPH3 HNRNPK HNRNPL HNRNPM HNRNPR HNRNPU HP HP1BP3 HPX HRAS HS6ST1 HSBP1 HSD17B10 HSD17B12 HSD17B4 HSP90AA1 HSP90AB1 HSP90B1 HSPA12A HSPA4 HSPA5 HSPA8 HSPA9 HSPB1 HSPD1 HSPE1 HSPH1 HYOU1 ICA1L IDH1 IDH2 IGF2BP1 IGF2BP2 IGF2BP3 IGLL5 IGSF3 IL1RAP ILF2 ILF3 IMMT INA IPO5 ISLR2 ITFG1 ITGB1 ITM2B ITM2C JAK1 JUP KCTD10 KHDRBS1 KIDINS220 KIF2A KIF5B KIF5C KIRREL3 KLC2 KPLCE KPNB1 KPRP KRT1 KRT10 KRT14 KRT16 KRT17 KRT18 KRT19 KRT2 KRT222 KRT5 KRT6A KRT6B KRT77 KRT78 KRT8 KRT80 KRT83 KRT9 L1CAM LACRT LCN1 LDHA LDHB LDLR LIFR LMNB1 LMNB2 LRRC59 LTF LUC7L2 LYAR LYPLA2 LYZ MACROH2A1 MACROH2A2 MAP1A MAP1B MAP1LC3A MAP1LC3B MAP1S MAP2 MAP4 MAP4K4 MAP6 MAP7 MAP7D1 MAPRE1 MAPT MARCKS MARCKSL1 MARK1 MARK3 MATR3 MDH2 MDK MGST3 MICOS13 MINAR1 MRPL14 MRPL33 MRPL34 MRPS11 MRPS12 MTCH2 MTCL3 MTFR1L MTX2 MVP MYH10 MYH9 MYL12A MYL6 MYO18A MYO5A NACA NAP1L1 NAP1L4 NCAM1 NCCRP1 NEDD4L NEFH NEFL NEFM NEO1 NES NGFR NIPSNAP1 NME1-NME2 NMT1 NNT NONO NOP16 NPEPPS NPM1 NPTN NRP1 NSF NSG1 NSG2 NTRK2 NUCLEOLIN NUMBL OGDH OLA1 OPA1 OSBPL8 OXCT1 P2RX3 P4HB PABPC1 PABPC4 PAFAH1B1 PAFAH1B2 PAFAH1B3 PARK7 PCBP1 PCBP2 PCDH18 PCDHA10 PCDHA4 PCDHAC1 PCDHB10 PCDHB15 PCDHB2 PCDHB5 PCDHGA3 PCDHGB4 PCDHGB6 PCM1 PCMT1 PCNT PDHA1 PDHB PDIA3 PDIA6 PEBP1 PFKM PFN1 PFN2 PGAM1 PGAM5 PGD PGK1 PGM2L1 PHB1 PHB2 PHF6 PICALM PIGR PIN1 PIP PIP4P1 PKM PKP1 PLD3 PLEC PLEKHA5 PLPPR3 PLXNA1 PLXNA4 PON1 PPA1 PPIA PPIB PPP1CB PPP2CA PPP2R1A PPP2R2A PRDX1 PRDX2 PRDX3 PRDX5 PRDX6 PRKACA PRKACB PRKAR2A PRKAR2B PRKRA PRP4K PRPH PRPS1 PRSS1 PSAP PSMA2 PSMA6 PSMA7 PSMB5 PSMC4 PSMD13 PSMD2 PSMD7 PTGES3 PTK7 PTN PTPN1 PTPRA PTPRF PTPRG PTPRS PYGB PYGM RAB10 RAB11B RAB14 RAB18 RAB1A RAB2A RAB35 RAB3A RAB3C RAB4A RAB4B RAB5B RAB5C RAB6A RAB6B RAB7A RAC1 RALA RALY RAN RANBP6 RAP1B RAP1GDS1 RBFA RBM39 RBMX RBP1 RCN2 REEP1 RHOA RHOB RHOC ROBO1 ROBO2 RPL10 RPL10A RPL11 RPL12 RPL13 RPL14 RPL15 RPL17 RPL18 RPL18A RPL19 RPL21 RPL22 RPL23 RPL23A RPL24 RPL26 RPL27 RPL27A RPL28 RPL29 RPL3 RPL31 RPL32 RPL34 RPL35 RPL35A RPL36 RPL36A RPL36AL RPL37A RPL38 RPL3L RPL4 RPL7 RPL7A RPL8 RPL9 RPLP0 RPLP1 RPLP2 RPN1 RPS10 RPS11 RPS12 RPS13 RPS14 RPS15 RPS15A RPS16 RPS17 RPS18 RPS19 RPS2 RPS20 RPS23 RPS24 RPS25 RPS26 RPS27 RPS27A RPS28 RPS29 RPS3 RPS3A RPS4X RPS4Y1 RPS5 RPS6 RPS7 RPS8 RPS9 RPSA2 RSPO2 RTN1 RTN4 RTRAF RUFY3 S100A11 S100A7 S100A8 S100A9 SBSN SCCPDH SCN3A SCN9A SCRN1 SDCBP SEMA4C SEMG2 SEPTIN11 SEPTIN5 SEPTIN7 SERPINB12 SETSIP SFPQ SFRP1 SFXN3 SKP1 SLC25A1 SLC25A11 SLC25A13 SLC25A22 SLC25A3 SLC25A4 SLC25A5 SLC25A6 SLC2A1 SLC2A14 SLC43A2 SLC4A8 SLIT1 SLIT2 SLPI SMARCA5 SNAP25 SNAP91 SNCA SNCG SNRPE SOD1 SON SPRY4 SPTAN1 SPTBN1 SPTBN2 SRCIN1 SRP14 SRP9 SRRM1 SRRM2 ST13 STIP1 STMN1 STMN2 STOML2 STRAP STX12 STX1A STX1B STX7 STXBP1 SUCLA2 SUCLG1 SYN1 SYNCRIP SYNM SYT1 SYT11 SYT2 SYT4 SYT5 SYT7 TAC1 TAGLN3 TARDBP TBCB TCOF1 TCP1 TF TFAM TFRC TGM3 THBS1 TKT TMA16 TMEM132A TMOD2 TMOD3 TMSB4X TNIK TOMM70 TOP1 TOP2B TP53BP1 TPI1 TPM2 TPM3 TPT1 TRIM2 TRIM21 TRMT10C TRMT61B TSR1 TTN TTR TUBA1A TUBA4A TUBAL3 TUBB TUBB2A TUBB2B TUBB3 TUBB4A TUBB4B TUBB6 TUFM TXN UBA1 UBE2N UCHL1 UNC5C UNK UQCRC2 USP5 VAMP2 VANGL2 VAPA VAT1 VAT1L VCP VDAC1 VDAC2 VDAC3 VGF VIM VPS35 WBP11 WDR1 WDR37 WDR47 XPR1 XRCC5 XRCC6 YBX3 YWHAB YWHAE YWHAG YWHAH YWHAQ YWHAZ ZC2HC1A ZCCHC17 ZNF593

Column: mmc10.xlsx-CACNA1C_wk4_2-Gene
Caption: S2 and S7, Data S5 and S6, and Tables S4, S5, S6, S7, S8, **S9**  Table S9. Interactor and non-interactor genes in the 19 individual IP and the 9 combined datasets, related to Figure 2
Genes (1002): ABAT ABLIM1 ABLIM2 ACAT2 ACIN1 ACLY ACOT7 ACOT9 ACSL3 ACTBL2 ACTC1 ACTG1 ACTL6B ACTN4 ACTR1A ACTR2 ACTR3 ADAR ADARB1 ADD1 ADD2 ADD3 ADGRL2 ADGRL3 AFAP1 AFDN AGAP1 AGAP3 AGTPBP1 AHCY AIM2 AKAP12 AKAP9 AKR1C1 ALB ALCAM ALDH18A1 ALDOA AMPH ANK1 ANK2 ANKFY1 ANXA2 AP2A1 AP2A2 AP2B1 AP2M1 AP3B1 AP3B2 AP3D1 AP3M1 AP3S1 APP AQR ARF1 ARF4 ARGLU1 ARHGAP21 ARHGDIA ARHGEF12 ARL6IP5 ARL8A ARPC1A ARPC2 ARPC3 ARPC4 ARPC5 ARPC5L ARVCF ATAD3A ATAD3B ATAT1 ATP1A3 ATP1B1 ATP2B1 ATP5F1A ATP5F1B ATP5F1C ATP5F1D ATP5ME ATP5PO ATP6V0A1 ATP6V0D1 ATP6V1A ATP6V1B2 ATP6V1D ATP6V1E1 ATP6V1H ATXN10 BANF1 BASP1 BCL2L2 BCLAF1 BIN1 BRWD3 BTBD17 BTF3L4 BUD31 C11orf98 C2CD2L C3 C4A CACNA1B CACNA2D1 CACNA2D3 CACNB2 CACNB3 CADM1 CALM2 CALML3 CAMK2B CAMK2D CAMK2G CAMKV CAMSAP2 CAMSAP3 CAND1 CANX CAP1 CAPZA1 CAPZA2 CAPZB CASK CCDC124 CCDC6 CCNY CCT2 CCT3 CCT4 CCT5 CCT6A CCT7 CCT8 CDC42 CDC5L CDH2 CDK5RAP2 CELF5 CELF6 CENPF CENPV CEP170 CEP68 CFL1 CFL2 CHD3 CHERP CHMP1A CHMP1B CHMP2A CHMP4B CHMP5 CHTOP CIRBP CKAP4 CKAP5 CKB CKMT1A CLASP1 CLASP2 CLIP2 CLTA CLTB CLTC CMAS CNTN1 CNTNAP1 CORO1C CORO2A CORO2B COTL1 CP CPNE3 CRABP1 CRACD CRBN CRIP2 CRMP1 CRNKL1 CS CSNK2A1 CTNNA2 CTNNB1 CTNNBL1 CTNND1 CTNND2 CTSD CTTN CWC25 CYFIP2 DAPK1 DBN1 DBT DCC DCD DCLK1 DCLK2 DCTN1 DCTN2 DCUN1D3 DCX DDAH2 DDX1 DDX17 DDX18 DDX39A DDX39B DDX3X DDX41 DDX5 DDX50 DDX56 DES DHX15 DHX29 DHX30 DHX9 DLAT DLD DLG5 DLST DMTN DNAH10 DNAH5 DNAJA1 DNAJC13 DNAJC6 DNM1 DNM1L DNM3 DOCK7 DPY30 DPYSL2 DPYSL3 DPYSL4 DPYSL5 DRC2 DSP DST DSTN DYNC1H1 DYNC1LI1 DYNLL1 DYNLL2 ECH1 ECHS1 EDC4 EDIL3 EEF1A2 EEF2 EFHD2 EFTUD2 EHD1 EIF2S1 EIF2S2 EIF2S3 EIF4A2 EIF4A3 ELAVL1 ELAVL2 ELAVL3 ELAVL4 ELOC ELOF1 EMD ENO1 ENO2 EPB41 EPB41L1 EPB41L3 EPB41L4B EPB41L5 EPRS1 ERC1 ERC2 ERH EWSR1 FARP1 FARSA FASN FAT1 FBXO41 FILIP1L FLII FLOT1 FLOT2 FMNL2 FMR1 FN3K FSCN1 FTSJ3 FUS FXR1 FXR2 FYN FYTTD1 G3BP2 GAB2 GABARAPL2 GAP43 GAPDH GAPDHS GDAP1 GDAP1L1 GDI1 GDI2 GFRA1 GIT1 GLB1 GLIPR2 GNA11 GNA13 GNAI1 GNAI2 GNAI3 GNAO1 GNAQ GNAS GNAZ GNB1 GNB2 GNG2 GNL3 GOLGA3 GPC2 GPHN GPI GRB2 GRIP1 GRK6 GRPEL1 GSK3B GSN GSTP1 GTF2B GTF2E2 GTF2I GTPBP4 H1-10 H1-3 H1-5 H2AC4 H2AX H2AZ1 H2BC15 H3-3A H3C1 H4C1 HADHA HADHB HBB HECTD4 HERC2 HK1 HLA-C HMGCR HNRNPA0 HNRNPA1 HNRNPA2B1 HNRNPA3 HNRNPAB HNRNPC HNRNPD HNRNPDL HNRNPF HNRNPH1 HNRNPH2 HNRNPH3 HNRNPK HNRNPL HNRNPM HNRNPR HNRNPU HNRNPUL1 HNRNPUL2 HP1BP3 HPX HRG HSBP1 HSD17B10 HSD17B12 HSD17B4 HSDL1 HSP90AA1 HSP90AB1 HSP90B1 HSPA12A HSPA1A HSPA4 HSPA5 HSPA8 HSPA9 HSPB1 HSPD1 HSPE1 HSPH1 IARS1 IDH1 IDH2 IGF2BP1 IGF2BP2 IGF2BP3 IGFBP5 IK ILF2 ILF3 INA IST1 ITM2C ITPR3 JAK1 JUP KALRN KCTD10 KCTD16 KCTD8 KHDRBS1 KHDRBS3 KIDINS220 KIF21B KIF2A KIF5A KIF5C KLC2 KPNA1 KPNA4 KPNA6 KPNB1 KRAS KRT1 KRT10 KRT13 KRT14 KRT16 KRT17 KRT18 KRT19 KRT2 KRT5 KRT6A KRT78 KRT8 KRT9 L1CAM LACTB LARP1 LDHA LDHB LETM1 LIG3 LIMA1 LIN7A LONP2 LRPPRC LRRC47 LRRC59 LRRFIP2 LSAMP LSM2 LSM3 LSM4 LSM6 LUC7L2 LY6H MACF1 MAGOHB MAP1A MAP1B MAP1LC3A MAP1LC3B MAP1S MAP2 MAP4 MAP4K4 MAP6 MAP7 MAP7D1 MAPK8IP3 MAPRE2 MAPRE3 MAPT MARCKS MARK1 MARK2 MATR3 MCF2L2 MDH2 MDK MED12L METTL17 MFAP1 MIB1 MICU3 MIPOL1 MPG MPRIP MRPL14 MRPL15 MRPL16 MRPL46 MRPS11 MRPS12 MSI2 MTCL3 MTFR1L MVP MYCBP2 MYEF2 MYH10 MYH11 MYH2 MYH9 MYL12A MYL12B MYL6 MYL6B MYO18A MYO1B MYO1C MYO5A NACA NAP1L1 NAP1L4 NAPB NAV1 NCAM1 NCOA5 NDUFS7 NEFH NEFL NEFM NES NGFR NIPSNAP1 NME1-NME2 NMT1 NOL12 NONO NOP16 NPM1 NRP1 NSD2 NSF NTM NTRK2 NUCLEOLIN NUDT16L1 NUMBL NUP88 OAT OGA OGDH ONECUT3 OPA1 OSBPL6 P2RX3 PABPC1 PABPC1L2A PABPC4 PAFAH1B3 PAK1IP1 PAK5 PALM PALM2AKAP2 PARK7 PARP1 PCBP1 PCBP2 PCDH18 PCDHA4 PCDHB15 PCDHB2 PCDHGB3 PCDHGB6 PCLO PCM1 PCMT1 PCNT PDCD6IP PDE4B PDE4DIP PDHA1 PDHB PDZD11 PES1 PFDN6 PFKL PFKM PFN1 PFN2 PGAM2 PGAM5 PGD PGK1 PHB1 PHB2 PHF5A PHF6 PHGDH PICALM PIDD1 PIP4K2A PIP4K2B PKM PLCB3 PLCB4 PLCD3 PLCXD2 PLD3 PLEC PLEKHA5 PLEKHA6 PLXNA1 PLXNA4 PNN PON1 POTEF POTEI POTEJ PPFIA2 PPIA PPIB PPIG PPIP5K1 PPP1CA PPP1CB PPP1CC PPP1R12A PPP1R18 PPP1R7 PPP1R9B PPP2CA PPP2R1A PPP2R2A PPP4R1 PQBP1 PRDX1 PRDX2 PRDX3 PRDX5 PRKACA PRKACB PRKAR2A PRKAR2B PRKDC PRKG2 PRKRA PRMT5 PRP4K PRPF19 PRPF31 PRPF40A PRPF8 PRPH PRPS1 PSIP1 PSMC3 PSMC5 PSMD12 PSMD2 PSMD3 PTBP1 PTBP2 PTBP3 PTN PTPN1 PTPRA PTPRF PTPRG PTPRS PUF60 PYGB RAB10 RAB11FIP2 RAB13 RAB14 RAB18 RAB1A RAB2A RAB35 RAB3C RAB5B RAB5C RAB6A RAB7A RABL6 RAC1 RAI14 RALA RALY RAN RAP1A RAP1GDS1 RAP2C RAPGEF4 RBFA RBFOX2 RBM14 RBM17 RBM22 RBM25 RBM27 RBM39 RBM45 RBMS1 RBMX RBMXL1 RCN1 RCN2 RDX REPS1 RHOA RHOB RHOC RHOQ RNPS1 RO60 RPL10 RPL10A RPL11 RPL12 RPL13 RPL13A RPL15 RPL17 RPL18 RPL21 RPL22 RPL23 RPL23A RPL24 RPL26 RPL27A RPL28 RPL29 RPL3 RPL30 RPL31 RPL32 RPL34 RPL35 RPL36A RPL37A RPL38 RPL4 RPL5 RPL6 RPL7 RPL7A RPL7L1 RPL8 RPL9 RPLP0 RPLP1 RPLP2 RPN1 RPS10 RPS11 RPS12 RPS13 RPS14 RPS15 RPS15A RPS16 RPS17 RPS18 RPS19 RPS2 RPS20 RPS23 RPS24 RPS25 RPS26 RPS27A RPS28 RPS29 RPS3 RPS3A RPS4X RPS4Y1 RPS5 RPS6 RPS7 RPS8 RPS9 RPSA RRP12 RTCB RTN1 RTN4 RTRAF RUFY3 RUVBL1 RUVBL2 S100A7 SAFB SAFB2 SCAF1 SCN5A SCRN1 SDCBP SEC16A SEC63 SEPTIN11 SEPTIN3 SEPTIN5 SEPTIN7 SET SF3A1 SF3A2 SF3A3 SF3B1 SF3B2 SF3B3 SF3B4 SFPQ SFRP1 SFXN1 SFXN3 SGPL1 SHTN1 SIPA1L2 SLC25A11 SLC25A12 SLC25A13 SLC25A3 SLC25A5 SLC25A6 SLC4A10 SLC4A4 SLC4A7 SLC4A8 SLC9A6 SLC9A7 SLIT1 SLX9 SMOC2 SMU1 SNAP25 SNAP91 SNCG SNRNP200 SNRNP40 SNRPA1 SNRPB SNRPB2 SNRPD3 SNRPE SNW1 SON SORBS1 SORBS2 SOS1 SPECC1L SPTAN1 SPTBN1 SPTBN2 SPTBN5 SRC SRCIN1 SREK1 SRP14 SRP9 SRRM1 SRRM2 SRRT SRSF1 SRSF10 SRSF3 SRSF7 SRSF9 SSBP1 SSBP3 ST13 STAU1 STAU2 STIP1 STMN1 STMN2 STOML2 STRBP STT3B STXBP1 SUB1 SUCLA2 SUGP2 SVIL SYNCRIP SYNE1 SYNE2 SYNM SYP SYT1 SYT11 SYT2 SYT4 SYT7 TAF15 TAGLN3 TANC2 TARDBP TBC1D10B TCOF1 TCP1 TEX15 TF TFAM TFRC TGFBI THBS1 THOC2 THOC3 THOC5 THRAP3 THSD7A THY1 THYN1 TMA16 TMED9 TMEFF1 TMOD1 TMOD2 TMOD3 TNFRSF10B TNIK TOP1 TPI1 TPM1 TPM3 TPM4 TRA2A TRA2B TRAF3 TRIM2 TRIM21 TRIM3 TRIM46 TRIM71 TRIO TRMT10C TSC2 TSLIG3A TSR1 TTN TUBA1A TUBA4A TUBB TUBB1 TUBB2A TUBB2B TUBB3 TUBB4A TUBB4B TUBB6 TUBG1 TUFM TXN U2SURP UBA1 UBASH3B UCHL1 UNC5C UPF3B VAMP2 VANGL2 VAT1 VAT1L VCP VDAC1 VDAC2 VDAC3 VGF VIM VPS35 VPS4A VPS4B VTA1 WBP11 WDR1 WDR11 WDR47 WDR77 XPR1 XRCC5 XRCC6 YBX1 YES1 YLPM1 YTHDC1 YWHAB YWHAE YWHAG YWHAH YWHAQ YWHAZ ZC2HC1A ZCCHC3 ZFHX3 ZFR ZNF326 ZNF593 ZNF787
